Paper: PMC3172304
Source: Rummagene, which extracts columns of genes from supplementary tables. Genes are given as human symbols even where the study used another organism, and not in the table's order.

Column: pone.0024730.s003.docx-0-Table_S1_Statistical_analysis_of_cytokine_array_data_following_cFUS_or_pFUS
Caption: the same day. The data are summarized in Figure 7 and Figure S2 (see **Table S1**)  Statistical analysis of cytokine array data following cFUS or pFUS.(DOCX)  Click here for additional data file
Genes (8): CBLIF, IL2, IL6, CSF2, IL10, CCL2, IL1B, TNF
